Source: Rummagene, which extracts columns of genes from supplementary tables. Genes are given as human symbols even where the study used another organism, and not in the table's order.

Genes (7): GNGT2, RHOA, CDC42, MAPK3, APP, POLR2K, RAC1
Column: 41420_2022_Article_1019.nxml--Gene
Caption: There were 509 genes involved in our co-expression networks consisting of 117 lncRNAs and **3**  The top 10 lncRNAs and mRNAs with numbers of related genes in co-expression networkENSG00000279463POLR2KAPPRAC1MSTRG.39819ENSG00000228063RHOAGNGT2CDC42MAPK3

Genes (14): CORO1C, METAP1, UBA6, SDHD, TMOD3, CTNNBIP1, SIRT1, KHDRBS1, CCDC6, CELSR3, FOXC1, SORT1, HSPH1, CAPRIN1
Column: 41420_2022_1019_MOESM4_ESM.docx-0-Name
Caption: supplementary table 2

Genes (33): CDC20, TUBB1, CELF1, DENND4A, COBLL1, MYLK, SZT2, SLC39A13, RAC1, TIE1, GFI1B, MED8, PDLIM1, PGRMC1, AKAP19, MEIS1, CD109, SMOX, TSC22D1, CAVIN2, C1orf198, MPL, PSMC3, NAA10, RAPSN, MAP3K7CL, SPARC, P2RY1, GRID2IP, SMIM5, TFPI, ELOVL1, EGF
Column: 41420_2022_1019_MOESM7_ESM.docx-0-Gene; 41420_2022_1019_MOESM7_ESM.docx-0-Gene_name
Caption: supplementary table 5

Paper: PMC9068612
